Paper: PMC8093230 (part 2 of 2)
Source: Rummagene, which extracts columns of genes from supplementary tables. Genes are given as human symbols even where the study used another organism, and not in the table's order.

Column: 41467_2021_22767_MOESM14_ESM.xlsx-Figure4a-Protein
Genes (53): ADAMTS15 ADGRG1 AIF1 AKR1C4 AMN CAPG CCL16 CCL19 CCL4 CCL7 CD300LF CD33 CDH15 CDHR5 CEACAM21 CLEC7A CNTN2 CRIPTO CTSC DDAH1 FAS FUCA1 HBQ1 IFNGR2 IL18R1 IL33R LBP LIF LILRA2 LILRB2 LILRB5 LRRN1 MEP1B MME MUC13 PARP1 PFDN2 PILRA PILRB PLA2G2A RAB6A SFTPA2 SIGLEC5 SIRPA SLAMF8 SNCG SPINK4 SULT2A1 TBC1D17 TLR3 TNFRSF10C TNNI3 XCL1

Column: 41467_2021_22767_MOESM14_ESM.xlsx-Figure5c-d-Protein
Genes (6): ADGRG1 FABP1 MAP3K5 PON3 RBP2 TBC1D5

Column: 41467_2021_22767_MOESM6_ESM.xlsx-Sheet1-Supplementary_Data_3_Differentially_expressed_proteins_in_male_and_female_samples_based_on_the_wellness_study
Caption: plasma, an ANOVA analysis was performed with age and visit as covariates (Supplementary Data **3**)  Supplementary Data 3
Genes (528): AARSD1 ABHD14B ACE2 ACP6 ACVRL1 ACY1 ADAMTS13 ADAMTS16 ADGRG2 ADH4 AFP AGER AGR3 AGRP AHSP AIFM1 AK1 AKR1C4 AKT1S1 ALCAM ALDH1A1 ALPP AMY2A AMY2B ANGPT1 ANGPT2 ANGPTL1 ANGPTL3 AOC3 APBB1IP APEX1 APOM APP APRT ARSB ART3 ASAH2 ATG4A ATP5PO ATP6V1F AXIN1 AZU1 B4GAT1 BAIAP2 BAMBI BANK1 BCAM BCAN BCR BIRC2 BLVRB BPIFB1 C19orf12 C4BPB CA1 CA11 CA12 CA14 CA2 CA3 CA6 CA9 CALB2 CALCA CANT1 CARHSP1 CASP8 CCDC80 CCL20 CCL22 CCL23 CCL24 CCL26 CCL27 CCL28 CCL5 CCN1 CCN4 CCN5 CCS CCT5 CD14 CD163 CD1C CD200 CD209 CD22 CD2AP CD300LG CD38 CD5 CD59 CD70 CD83 CD8A CD99 CDH15 CDH17 CDH6 CDHR2 CDNF CDSN CEACAM21 CEACAM8 CELA3A CEP20 CEP43 CERT1 CES2 CES3 CGA CGREF1 CHGB CHL1 CHRDL1 CKAP4 CLEC4D CLEC5A CLIP2 CLMP CLPP CLUL1 CNTN1 CNTN2 CNTN3 CNTN4 CNTN5 CNTNAP2 COL1A1 COLEC12 COX5B CPPED1 CPXM1 CR2 CRIP2 CRIPTO CRISP2 CRLF1 CRNN CRTAC1 CRX CTRC CTSB CTSC CTSO CTSZ CX3CL1 CXCL16 CXCL5 CXCL6 DAPP1 DCBLD2 DCTN6 DCXR DKK1 DKKL1 DNAJB1 DNAJB8 DNPH1 DPP10 DPP4 DPP6 DPT DPY30 DRAXIN DSG2 DSG4 EDA2R EDIL3 EFEMP1 EGLN1 EIF4B EIF4EBP1 ELOA ENPP2 ENPP5 ENTPD5 EPHA1 ERBB3 ERBB4 ERP44 F3 FABP4 FASLG FCRL1 FCRL5 FEN1 FGF19 FGF5 FGFBP1 FKBP4 FKBP5 FLT1 FLT3LG FOLR1 FOXO1 FOXO3 FYB1 GALNT2 GAS6 GCNT1 GDF2 GDNF GFAP GFER GFRA1 GFRA3 GGT1 GH1 GHRL GLB1 GLO1 GLRX GMPR GNE GOLM2 GOPC GPKOW GPNMB GPR37 GSAP GSTA1 GUCA2A GUSB GZMB GZMH HAGH HBQ1 HDGF HEXIM1 HMBS HS6ST1 HSP90B1 HSPB6 ICA1 ICAM4 ICAM5 IDI2 IGFBP1 IGFBP2 IGFBP3 IGFBP6 IGFBPL1 IKBKG IKZF2 IL11 IL12B IL15 IL17D IL18 IL1RAP IL33R IL5RA ILKAP ING1 INPP1 INPPL1 IPCEF1 IRAK4 ISM1 ITGA11 ITGAV ITGB1 ITGB2 ITGB6 ITIH3 ITM2A KAZALD1 KIR2DL3 KIR3DL1 KIRREL2 KIT KITLG KLK1 KLK13 KLK4 KRT18 KRT5 KYNU LAMA4 LAMP3 LAT2 LAYN LCN2 LEFTY2 LEP LEPR LGALS3 LGALS4 LHB LIF LPL LPO LRP1 LRP11 LSP1 LTA LTBP2 LXN LY75 LYN MAP4K5 MATN2 MAX MB MDGA1 MEPE MERTK MET METAP2 MILR1 MME MMP13 MMP3 MMP7 MMP8 MMP9 MNDA MOG MSMB MSTN MVK NAAA NADK NBN NCAN NCF2 NELL2 NFATC1 NID1 NID2 NMNAT1 NOS1 NOS3 NOTCH1 NOTCH3 NPM1 NPPB NPPC NPTX1 NPTXR NRCAM NRP2 NTRK2 NUB1 NUCB2 NUDC NUDT2 OBP2B OGFR OGN OMG OPTC OSCAR OSM OSMR OXT PADI2 PADI4 PAEP PAG1 PAK4 PAPPA PARK7 PBLD PDP1 PFKFB2 PGLYRP1 PHOSPHO1 PI3 PIGR PIK3AP1 PKLR PLA2G10 PLA2G1B PLA2G2A PLA2G7 PLAU PLTP PM20D1 PON3 PPCDC PPME1 PQBP1 PRDX1 PRKRA PRL PROK1 PRSS2 PRSS8 PSG1 PSIP1 PSMD9 PSME1 PSME2 PSMG3 PSPN PTGDS PTPRM PTPRN2 RABGAP1L RAD23B RASSF2 RBKS RBP5 REG1A REG1B REG3A REG4 RELT REN RETN RILP RNASE3 RNF41 ROBO1 ROBO2 ROR1 RRM2 RRM2B RSPO1 RTBDN RTN4R SCARB2 SCARF2 SCG2 SCG3 SCGB3A2 SCGN SCLY SDC1 SELE SERPINA11 SERPINA12 SESTD1 SETMAR SEZ6L SEZ6L2 SF3B4 SFRP1 SH2B3 SH2D1A SIGLEC6 SIGLEC7 SIGLEC9 SIRT2 SIT1 SKAP1 SLITRK2 SMPD1 SNCG SNX9 SOD1 SOD2 SORT1 SOST SPINK1 SPINK6 SPINT1 SPON1 SPP1 SRP14 SRPK2 SSC4D ST3GAL1 ST6GAL1 STAMBP STAT5B STC2 STK11 SUSD1 TACSTD2 TAFA5 TANK TBC1D17 TCN2 TDRKH TFF1 TFF2 TFF3 TFPI TFPI2 TGM2 THBS2 THBS4 THOP1 THPO THY1 TIMD4 TIMP3 TIMP4 TJAP1 TMPRSS5 TNFRSF10C TNFRSF11B TNFRSF12A TNFRSF21 TNR TPP1 TPSAB1 TRAF2 TREM2 TRIM21 TRIM5 TSHB TSPAN1 TST TXLNA TXNDC15 UBAC1 ULBP2 UMOD USO1 USP8 VEGFA VEGFC VEGFD VPS37A VWC2 WASF1 WFDC12 WFIKKN1 WFIKKN2 WIF1 XG XPNPEP2 YES1 ZBTB16

Column: 41467_2021_22767_MOESM8_ESM.xlsx-Sheet1-Supplementary_Data_5_Summary_of_the_341_protein_quantitative_trait_loci
Caption: < 4 × 10−11 between 143 proteins and 321 independent genetic variants (Supplementary Data **5**)  Supplementary Data 5
Genes (143): ACP6 ADAMTS15 ADCYAP1R1 ADGRB3 ADGRG1 AIF1 AKR1C4 AMBN AMN ARHGAP25 ARID4B ARNT ATF2 BCL2L11 BMP6 BST1 CAPG CCL15 CCL16 CCL19 CCL4 CCL7 CD109 CD300LF CD33 CD70 CDC27 CDH15 CDHR5 CEACAM21 CHIT1 CLEC7A CLSPN CLSTN1 CNPY2 CNTN2 CRIPTO CST5 CTSC CTSH CXCL1 DDAH1 DKKL1 DUOX2 ENAH ENPP5 EPHA10 FAS FCGR2A FCRL3 FCRLB FEN1 FOLR3 FUCA1 GFOD2 GH2 GHRHR HBQ1 HDGF HSP90B1 IFNGR2 IL10RA IL13 IL17RA IL18R1 IL1RAP IL20 IL24 IL33R IL34 IL5 IL6R IL7R ILKAP JUN KAZALD1 KLK12 LBP LHB LIF LILRA2 LILRB2 LILRB5 LRRN1 LSM1 LTBP3 LTO1 LY75 LYAR LYPD1 MDGA1 MEP1B MIA MICA MME MSMB MUC13 NDRG1 NDUFS6 NINJ1 NTF4 NUDT2 NXPH1 ODAM PARP1 PDCD6 PDGFRB PFDN2 PILRA PILRB PLA2G2A PNLIPRP2 PVALB RAB6A RAB6B RARRES1 RCOR1 RGS8 S100A16 SCARB1 SEPTIN9 SFTPA2 SFTPD SIGLEC5 SIRPA SLAMF8 SLC27A4 SLIT2 SNCG SPINK4 SPINT2 SSB SULT2A1 TBC1D17 TCL1B TLR3 TNFRSF10C TNNI3 TPT1 TSPAN1 VSTM1 VSTM2L XCL1

Column: 41467_2021_22767_MOESM9_ESM.xlsx-Sheet1-Unnamed_1
Caption: the proteins were found to be significantly associated with 42 clinical parameters (Supplementary Data **6**)  Supplementary Data 6
Genes (910): AARSD1 ABHD14B ABL1 ACAA1 ACAN ACE2 ACP5 ACVRL1 ACY1 ADA ADA2 ADAM15 ADAM23 ADAM8 ADAMTS15 ADGRE2 ADGRG1 ADGRG2 ADH4 ADM AGRN AGRP AGXT AHCY AHSP AIF1 AIFM1 AK1 AKR1B1 AKR1C4 AKT1S1 AKT3 ALCAM ALDH1A1 ALDH3A1 AMBP AMFR AMN AMY2A AMY2B ANGPT1 ANGPTL2 ANGPTL3 ANGPTL4 ANGPTL7 ANPEP ANXA11 ANXA3 ANXA4 ANXA5 APBB1IP APEX1 APLP1 APOM APP APRT AREG ARG1 ARHGEF12 ARSA ARSB ART3 ASAH2 ASGR1 ATOX1 ATP5IF1 AXIN1 AZU1 BACH1 BAIAP2 BAMBI BANK1 BAX BCAM BCAN BCR BID BIN2 BIRC2 BLMH BLVRB BMP4 BOC BPIFB1 BSG BST2 BTC BTN2A1 BTN3A2 C19orf12 C4BPB CA1 CA12 CA13 CA14 CA2 CA3 CA5A CA6 CALB2 CALCA CALCOCO1 CAPG CARHSP1 CASP1 CASP10 CASP2 CASP3 CASP8 CC2D1A CCDC80 CCL14 CCL16 CCL17 CCL18 CCL19 CCL2 CCL20 CCL21 CCL22 CCL23 CCL25 CCL27 CCL3 CCL4 CCL5 CCL7 CCL8 CCN1 CCN2 CCN3 CCN4 CD14 CD160 CD163 CD177 CD200R1 CD207 CD22 CD27 CD274 CD28 CD2AP CD300C CD300E CD300LF CD300LG CD302 CD33 CD38 CD4 CD40 CD40LG CD46 CD48 CD5 CD59 CD6 CD63 CD69 CD74 CD79B CD83 CD84 CD99L2 CDC37 CDCP1 CDH15 CDH2 CDHR1 CDHR2 CDHR5 CDKN1A CDKN2D CDSN CEACAM1 CEACAM21 CEACAM8 CEP20 CEP43 CEP85 CERT1 CES1 CES2 CES3 CGREF1 CHGB CHI3L1 CHMP1A CHRDL1 CIAPIN1 CKAP4 CLC CLEC10A CLEC14A CLEC1B CLEC4A CLEC4D CLEC5A CLEC6A CLEC7A CLIP2 CLMP CLPP CLSTN2 CLUL1 CNPY4 CNST CNTN2 CNTN3 COL18A1 COL4A1 COL6A3 COLEC12 COMT CORO1A CPM CPXM1 CRADD CREG1 CRELD2 CRH CRHBP CRIP2 CRIPTO CRKL CRTAC1 CSF1 CSF3 CST3 CST7 CSTB CTSC CTSD CTSL CTSO CTSS CTSV CTSZ CX3CL1 CXADR CXCL10 CXCL11 CXCL13 CXCL3 CXCL5 CXCL6 CXCL8 CXCL9 DAB2 DAG1 DAPP1 DARS1 DBI DBNL DCTPP1 DCXR DDAH1 DDC DECR1 DFFA DIABLO DKK1 DLL1 DNAJA2 DNAJB1 DNMBP DNPH1 DOK2 DPEP2 DPP10 DPP4 DPP6 DPT DPY30 DRAXIN DRG2 DSC2 DSG2 DTX3 EBAG9 EDA2R EFNA1 EFNA4 EGF EGLN1 EIF4B EIF4EBP1 EIF4G1 ELOA ENO1 ENO2 ENPP2 ENPP7 ENTPD2 EPHA1 EPHA2 EPHB4 EPHB6 EPS8L2 ERBB2 ERBIN EREG ERP44 ESAM ESM1 EZR F11R F2R F3 F7 F9 FABP1 FABP4 FABP5 FADD FAM3C FAS FBP1 FCAR FCER2 FCRL1 FES FETUB FGF21 FGF23 FGFBP1 FGFR2 FGR FHIT FIS1 FKBP1B FKBP4 FKBP5 FKBP7 FLI1 FLT3LG FMNL1 FOLR2 FOXO1 FST FSTL3 FUCA1 FURIN FUS FXN FXYD5 FYB1 GALNT10 GALNT2 GAS6 GCG GCNT1 GDF15 GDNF GFAP GFER GFRA1 GFRA3 GGH GGT1 GGT5 GH1 GLB1 GLOD4 GMPR GNE GOLM2 GOPC GP1BA GP6 GPA33 GPC1 GPKOW GPR37 GRAP2 GRN GRPEL1 GSTA1 GSTA3 GSTP1 GUSB GYS1 GZMA GZMH HAGH HAO1 HARS1 HAVCR1 HAVCR2 HBEGF HBQ1 HCLS1 HEXIM1 HGF HGS HLA-E HMBS HMOX1 HMOX2 HNMT HNRNPK HPCAL1 HSD11B1 HSPA1A HSPB1 HSPB6 HSPG2 HTRA2 ICA1 ICAM1 ICOSLG IDUA IFNGR1 IFNGR2 IFNL1 IFNLR1 IGF2R IGFBP1 IGFBP2 IGFBP4 IGFBP6 IGFBP7 IGFBPL1 IGSF3 IGSF8 IKBKG IL10 IL10RB IL12B IL12RB1 IL13RA1 IL15RA IL16 IL17A IL17C IL17D IL17F IL18 IL18BP IL18R1 IL19 IL1R2 IL1RN IL2RA IL2RB IL32 IL33R IL4R IL5RA IL6 IL6ST IL7 IMPA1 INHBC INPPL1 IPCEF1 IQGAP2 IRAK1 IRAK4 ISM1 ITGA11 ITGA5 ITGAV ITGB1BP2 ITGB2 ITGB6 ITIH3 JAM2 KIFBP KIR2DL3 KLB KLK10 KLK11 KLRB1 KLRD1 KRT18 KRT19 KYAT1 KYNU LACTB2 LAG3 LAIR1 LAMP2 LAMP3 LAP3 LAT LAT2 LAYN LBP LBR LCN2 LDLR LEFTY2 LEP LEPR LGALS1 LGALS4 LGALS9 LGMN LHPP LIF LIFR LILRA2 LILRA5 LILRB1 LILRB2 LILRB4 LILRB5 LPCAT2 LPL LPO LRIG1 LRP11 LRRC25 LRRN1 LSP1 LTA LTBR LY6D LYN MAD1L1 MANF MANSC1 MAP2K6 MAP3K5 MAP4K5 MARCO MASP1 MAVS MAX MCFD2 MDK MED18 MEGF9 MEP1B MERTK MESD METAP1D METAP2 MFAP5 MFGE8 MGLL MGMT MIF MITD1 MLN MME MMP1 MMP10 MMP12 MMP13 MMP7 MMP8 MMP9 MNDA MOG MPHOSPH8 MPI MPIG6B MPO MSR1 MSRA MUC13 MVK MZB1 NAAA NADK NBL1 NCAN NCF2 NCK2 NCR1 NECTIN2 NECTIN4 NEFL NELL1 NFASC NFATC1 NFATC3 NFKBIE NMNAT1 NOMO1 NOS3 NPDC1 NPM1 NPPB NPPC NPTXR NPY NRP1 NRP2 NSFL1C NT5C3A NT5E NTF3 NTRK2 NTRK3 NUB1 NUCB2 NUDC NUDT5 OBP2B OGFR OGN OLR1 OMG OPTC OSCAR OSM OXT P4HB PADI2 PADI4 PAG1 PAMR1 PAPPA PARK7 PARP1 PBLD PCDH1 PCOLCE PDCD1 PDCD5 PDGFA PDGFB PDGFRA PDLIM7 PDP1 PEBP1 PFDN2 PFKFB2 PGF PGLYRP1 PHOSPHO1 PI3 PIGR PIK3AP1 PIK3IP1 PILRA PILRB PKLR PLA2G10 PLA2G15 PLA2G1B PLA2G2A PLA2G4A PLA2G7 PLAT PLAUR PLIN1 PLIN3 PLPBP PLTP PLXNA4 PLXNB2 PLXNB3 PM20D1 PMVK POLR2F PON2 PON3 PPCDC PPIB PPME1 PPP1R12A PPP1R2 PPP1R9B PPP3R1 PQBP1 PRCP PRDX5 PRKAR1A PRKRA PROC PRSS8 PRTFDC1 PRTG PRTN3 PSG1 PSMD9 PSME1 PSME2 PSMG3 PSPN PSRC1 PTGDS PTPN1 PTPN6 PTPRN2 PTS PVR PXN QDPR RAB6A RABGAP1L RAD23B RARRES2 RASSF2 RBKS RBP2 RBP5 REG1A REG1B RELT REN RET RETN RGMB RHOC RILP RNASE3 RNASET2 RNF41 ROBO1 RRM2 RSPO1 RSPO3 RTBDN RTN4R RWDD1 S100A11 S100A12 S100A4 S100P SAMD9L SCAMP3 SCARA5 SCARB2 SCARF1 SCARF2 SCG2 SCGB1A1 SCGB3A2 SCLY SDC1 SDC4 SELE SELP SELPLG SEMA3F SEMA4D SEMA7A SERPINA12 SERPINA9 SERPINB1 SERPINB6 SERPINB8 SERPINE1 SETMAR SEZ6L SFRP1 SFTPA2 SH2B3 SHMT1 SIAE SIGLEC1 SIGLEC10 SIGLEC5 SIGLEC6 SIGLEC7 SIGLEC9 SIRPA SIRPB1 SIRT2 SIT1 SKAP1 SKAP2 SLAMF6 SLAMF8 SLC16A1 SLC39A14 SLC39A5 SMAD1 SMOC1 SMPDL3A SNAP23 SNAP29 SNCG SNX9 SOD1 SOD2 SORCS2 SORD SORT1 SPARC SPINK1 SPINK4 SPINT1 SPON1 SPON2 SPRY2 SRC SRP14 SRPK2 SSC4D SSC5D ST6GAL1 STAMBP STAT5B STC1 STIP1 STK11 STK24 STK4 STX4 STX6 STX8 SUGT1 SULT1A1 SULT2A1 SUMF2 SUSD1 TACC3 TAFA5 TANK TARBP2 TBC1D17 TBC1D23 TBC1D5 TBCB TBCC TCL1A TDRKH TFF1 TFPI TFRC TGFA TGFB1 TGFBI TGFBR2 THBD THBS2 THBS4 THOP1 THY1 TIA1 TIE1 TIGAR TIMD4 TIMP1 TIMP3 TJAP1 TLR3 TMPRSS15 TMSB10 TNF TNFRSF10A TNFRSF10B TNFRSF10C TNFRSF11A TNFRSF12A TNFRSF13B TNFRSF14 TNFRSF19 TNFRSF1A TNFRSF1B TNFRSF21 TNFRSF4 TNFRSF6B TNFRSF8 TNFRSF9 TNFSF10 TNFSF11 TNFSF13 TNFSF13B TNFSF14 TNNI3 TPP1 TPPP3 TRAF2 TREM2 TREML2 TRIAP1 TRIM21 TRIM5 TST TXLNA TXNDC5 TXNRD1 TYMP ULBP2 UMOD USO1 USP8 VAMP5 VASH1 VCAM1 VEGFA VEGFC VEGFD VMO1 VNN2 VPS53 VSIG4 VTA1 VWA1 WARS1 WFDC2 WFIKKN1 WFIKKN2 WIF1 WWP2 XCL1 XG XPNPEP2 YES1 YTHDF3 ZBTB16 ZBTB17

Column: 41467_2021_22767_MOESM11_ESM.xlsx-Sheet1-Supplementary_Data_8_Differentially_expressed_proteins_identified_at_baseline_in_the_non-obesity_group_in_T2D_and_wellness_cohorts
Caption: These groups, here called obesity (>30) and non-obesity (<30), are roughly equal in size, 2**8**  Supplementary Data 8
Genes (32): ACY1 ADGRG1 ANGPTL4 CALCOCO1 CCL21 CORO1A CRACR2A CRTAC1 CXCL3 CXCL8 FABP1 FABP2 FGF23 HAVCR2 HGF HMBS IL1RN IRAG2 KRT18 LGALS4 MAP3K5 NOS3 PLAUR PON3 RBP2 SKAP2 SUSD1 TBC1D5 TNFRSF1A TNFRSF6B TNFSF12 VSIG4
